Gene lists read by software from the paper's tables and supplementary files (Rummagene). Names were converted to human gene symbols, whatever the organism studied; row order is not kept.

Genes (20): AKR1B1, AKR1C3, CASP7, CCNA2, CDA, CFB, CHEK1, CTSG, DAPK1, EPHX2, FGFR1, GSK3B, KIF11, MAOB, MMP8, PDE3B, PDE4D, PLAU, SELP, TYMS
Column: Supplementaryfile1.docx-2-Gene

Genes (20): AHCY, CRAT, CTSD, DHFR, ELANE, FABP5, HSD17B1, LCK, MTAP, NR1I3, NR3C2, PARP1, PIK3CG, PNP, PPARG, RHEB, SYK, TGFBR1, TYMP, WAS
Column: Supplementaryfile1.docx-2-Gene_1

Genes (18): ATOX1, B3GAT1, BLVRB, BST1, CHIT1, CYP19A1, DHPS, GNPDA1, GSTA1, IGF1, IGF1R, IMPDH2, LCN2, MMP2, NEU2, PPARA, RARA, RNASE3
Column: Supplementaryfile1.docx-2-Gene_2

Genes (29): AHCY, AKR1B1, CCNA2, CHEK1, CTSG, CYP19A1, DHFR, ELANE, EPHX2, GSK3B, IGF1, IGF1R, IMPDH2, LCN2, MMP2, MMP8, MTAP, PARP1, PIK3CG, PLAU, PNP, PPARA, PPARG, RARA, RHEB, SELP, SYK, TYMP, TYMS
Column: Supplementaryfile1.docx-3-Gene

Paper: PMC12289495
